Paper: PMC12797678
Gene lists read by software from the paper's tables and supplementary files (Rummagene). Names were converted to human gene symbols, whatever the organism studied; row order is not kept.

Column: 12957_2025_Article_4135.nxml-Table_5-Potential_exosomal_proteins
Genes (8): CAV1, CD44, CD47, CMTM4, CRABP2, DNMT1, MUC16, SLC11A2
